Paper: PMC10297146
Source: Rummagene, which extracts columns of genes from supplementary tables. Genes are given as human symbols even where the study used another organism, and not in the table's order.

Column: Table2.xlsx-Sheet1-Unnamed_41
Caption: Click here for additional data file
Genes (895): HID1, LOX, MSH3, ZNF596, SLC16A9, FNDC11, PTPRO, CDHR2, HSPG2, GEMIN5, TPCN2, KRT26, KRTAP5-7, CBR1, ZNF700, ADAMTS20, UBR7, HNRNPC, C6orf132, SLC7A9, KDM6B, LGALS9B, N4BP3, FOXD4L1, HLA-E, MINDY3, PRAMEF1, TC2N, MYO7A, ARHGAP44, TMPRSS6, DDHD2, CGN, CIP2A, ATXN1, DAO, LRP3, RAPH1, ARID4A, LOXHD1, CATSPERT, PTPRK, ADGRE2, PIDD1, SALL3, LDLR, NPC1L1, ZNF732, CPLANE2, CACNA2D1, GPRASP1, USH2A, OBSCN, CASP14, BDP1, ADHFE1, OMD, TEX13B, TET1, CREB3L2, F7, PNRC2, GOLGA6L2, PPP1R36, OR6N2, ROS1, PLEKHB2, FAM209A, SLC46A3, SRA1, MAML3, UNCX, CKAP5, MAPK4, RADIL, NSUN2, STING1, ACADSB, CALML6, HTT, WASHC4, RNF40, CTBP2, CSPP1, FGL2, TOMM20L, ITIH3, MYH7B, TM6SF2, ZNG1A, VWF, TRIP10, CCDC116, CASP9, MCOLN2, TSC22D4, ZNF519, CENPE, PIANP, SETD1B, TNPO2, ENOSF1, CFAP141, GSTA5, AFF3, PROX2, MRTFA, NLRX1, USP49, ADORA2B, L2HGDH, PLXNB3, GOLGA4, MAPK3, PTK6, PSEN2, SERPINA9, WARS1, ZBTB45, IL17RD, RARS1, NPIPB12, TFRC, CEACAM8, PLEC, POTED, PSMB10, NRG2, ZNF404, ATIC, TOMM70, CATSPERG, TRPC3, UPRT, PHKB, OR5D16, ZNF638, POTEG, ARHGAP31, GOLGA6A, EPHA8, HEG1, KRTAP1-3, GRWD1, TFEC, FBXL17, KCNN3, TREH, USP6, LRRC9, SSH1, FLII, SPTBN5, SCUBE2, IQCN, GAS2L3, IL17RA, PRB3, BOC, FRG2C, ITLN2, WDR87, DHRS2, H1-3, GALNT5, CTBS, ATG4D, DMGDH, SYT8, CEACAM6, PTBP3, CSGALNACT1, A3GALT2, LCE1F, NKG7, FRG1, MYH1, CDK10, GABRA5, PLCZ1, SLC4A5, COL26A1, DNAH11, KIR3DL3, PCYOX1L, ACOXL, ABCD4, ECE2, LEF1, SLC6A16, SACS, PLD5, FCRL3, CETN1, PCNT, RAB36, ASXL1, VPS35L, ALMS1, AGBL5, ACVR1C, CLDN1, SPTBN4, GTSE1, IRF7, KATNIP, HNF4A, CNTNAP2, KIR2DL3, C7orf57, ANKDD1B, MASP2, TG, OR1A1, PCDHA8, PDX1, WDPCP, GXYLT1, B4GALNT4, VWA5B1, RGPD3, C4B, KIR2DS4, FAM110C, MAP2K3, BICDL1, LIMCH1, SLC52A3, STRN3, OTOP1, KIF19, GOLGA3, DNAH9, NFXL1, BTN2A2, CLEC18A, MADCAM1, VCX2, OR8U1, LONRF2, TM9SF2, SSH3, ST14, PHOSPHO2, RPL28, TRAPPC10, SMPD3, GPNMB, CHPF, BRIP1, TTLL3, ALDH2, MAP3K21, DACT1, FADS6, KRTAP5-5, MCM6, GALNT8, PFKL, RAD54L2, TULP2, NFAM1, MRPL17, TMPRSS9, ARSD, FOXI1, ITGAD, CKM, GFY, GAA, ADH1B, PHF14, ZNF233, CSF3R, HOXA7, FAM168B, ADCY10, UBP1, VPS37D, ADAM28, OR10H1, ANTXR2, CYP3A7, NPIPB13, TBC1D1, MAZ, SLC38A10, ZFHX3, PRAMEF4, SEC31A, KTN1, OGDHL, ZNF750, ANGPTL2, RASGRF1, ZNF211, ARHGEF26, DCDC1, BAHD1, SORT1, GALNT18, AR, ARAP3, SPRED3, C18orf54, CHIT1, PALB2, FOXN1, MRAP, MAGEE2, TSEN54, HMCN1, KIAA0040, RRP15, NDC1, HLA-DQA2, EXTL3, DGCR2, RDH8, MUC2, TTBK2, KISS1R, GZMA, RLIM, CORIN, KIR3DL2, BAIAP2L2, TIMCC, SHROOM2, LAMA2, LRRC14B, PCNX1, SBNO1, LIG3, SLC25A5, SGIP1, MRC2, ZC3H14, STXBP2, CDKAL1, XIRP1, RPTN, BTNL8, HSD17B14, CHL1, TMLHE, RP1L1, ATG13, SLC25A51, TMPRSS5, IFITM10, SEC23B, RNF114, KRTAP5-8, KRT5, KRTAP5-4, PRB4, ANKRD26, KRTAP4-8, C1orf162, M6PR, LARP4, LIMA1, ELN, MUC16, POLM, TSLIG3C, MAP1B, C19orf33, OR4C5, DNAI3, MANEAL, DOCK9, IVL, PCDHGA7, POM121, CCBE1, DOK7, MYO18A, FASN, GOLGA6L4, DAZAP2, PTPN11, PPP1R1A, ZNF845, UBR4, SUGP2, SPTA1, NPIPB4, TRPM5, NR2C2AP, RYR1, ZNF285, NOM1, DAPL1, MYPOP, KCNA4, PRAMEF6, RANBP17, GPR161, GPR37, KIF24, C1orf159, GPR37L1, MEIS3, ICOSLG, AHNAK2, LORICRIN, CTDSP2, INPP5B, UNC13A, TUBA1A, BYSL, APLNR, OLIG2, SEMA4F, MTCL1, CD1D, MSH2, RIOX2, CCDC70, EP400, PABPC1, PLCD1, DNAH3, MRPL9, SLC4A11, ZNF185, TMIGD3, SLC18B1, CAPN12, ITIH5, BNC1, ARID3C, NLRP7, DDIT4L, POTEM, TOB1, NUTM2A, KRT8, NPFFR2, DMBT1, TRIM66, ZFAND2B, MYH9, TTN, MARCHF10, MUC19, IQGAP1, SCN11A, FAM20B, PDCD1LG2, C1QTNF12, LRRC56, KLK11, COG3, MUC4, ABCB4, POU4F2, APOBEC3D, RAD23B, C10orf120, FSIP2, VCF2, TNS1, OVGP1, MUC6, OR6Y1, ITGB6, ZMYM2, IFRD2, KCNC4, ETV5, DENND1C, SLC20A2, KLHL5, RGS12, SLC36A3, FTCD, PAPLN, DDX17, SFR1, NDUFS8, ACP2, USP53, FREM3, GGT1, CSMD2, POPDC1, OLFM3, GARIN2, SERPIND1, SEPTIN14, USP16, SPX, TLL2, FHL3, DNAH12, RFX2, ERVV-1, RNF19B, RAD51AP2, ARID3B, DCHS1, OR10J5, MTCH2, ZNF844, ZC3H3, ACADL, MYL3, PIGV, NPY2R, VAV1, CYP24A1, RSKR, AFP, GRIK1, GABRG1, INPP4A, EXOSC5, CATSPERB, PNMA8B, OSM, KMT2C, HSPA1L, BPTF, OTOG, SPDL1, TBC1D10B, ATN1, ZNF681, CROCC2, RRBP1, MMP13, GOLGA8O, VCX, GNAI1, PLCG2, STK11IP, RFPL3, MYBPH, ANKRD10, FAH, TTLL10, RESP18, ARMC3, IGFN1, MMP1, UNC45A, AKAP9, CNOT12, C5orf22, NME7, FOXJ2, ZAR1, CWF19L2, PCDHB15, PAH, ITGB4, HLA-DRB1, ZNF440, CCSER2, TRAPPC3, KRT25, HELZ2, IMPG2, HLA-C, COG5, TRPV2, PRL, SBSN, KRTAP9-7, CHMP6, ANKRD30B, SLC26A7, ADAMTS13, KCNJ14, ZAN, FAM120B, KIR2DL4, ANKRD46, DNPH1, UGGT1, TICAM1, RFPL2, GON4L, HERC2, UGGT2, CALCB, GCC2, CFHR4, ATP4A, AGK, TRPV5, ZFP36L2, ZMYND10, IL27, GRAMD1B, MRE11, FRMPD3, ZXDC, FUCA2, NRXN3, TCHP, CABIN1, TRAF4, TMEM255B, COL7A1, TENT5A, ZNF737, HLA-DRB5, SERPINI2, NACAD, RGS20, UTF1, RAD50, MUTYH, ZYG11A, KIAA0753, ACD, VWDE, TTBK1, AP5S1, MYBPC3, RAB37, AXIN2, PRB1, SI, ITPRID2, PRF1, ANKRD36, HYDIN, SDSL, FTO, ADAMTSL1, INTS12, IFT172, KIR3DL1, ANKRD13B, CCP110, GCNT3, PIGS, OSGIN1, RORC, LYZ, ECD, ZEB2, KIF1A, SRGAP3, CCL27, CD101, CNTN2, DHRS7B, TEKT4, TSPY9, CASKIN2, DHRS4L2, CDK5RAP3, PAX4, ICA1L, DIS3L, MYOM1, PCSK5, CX3CL1, HCN2, EIF4B, DENND2A, DNAAF3, CLIC5, NTS, DNAH17, GPAT3, EZH2, HSD3B2, NPIPB5, RAD51B, NBPF1, MST1R, POTEC, RUSC2, PXN, DUSP10, SAP130, KCNC1, RUFY2, SCARB2, B3GNT7, CR1, RNF111, POGZ, ADA, PRSS3, PCDHB6, RBL2, PPEF2, PRSS36, AKAP5, CIBAR1, MUC1, USF3, HRNR, ZNG1C, CGREF1, AXDND1, ACOT12, SLC8B1, PRTG, ZBTB49, RPL14, DEFA4, NRXN2, PCSK2, RMDN2, ATXN3, MCF2L, GABRD, PTPN7, CD68, HIPK4, LRRK1, RGMB, MAFA, ZNF91, GOLGA8H, FGFR3, EHBP1, ZNF251, VSTM2L, FHIP2B, POLR1E, LTA4H, KMT5A, CDC27, IQCK, ADNP, SLC35E2B, ZNF717, GOLGA6C, CNOT1, PIK3R4, PABPC3, CFAP251, SPHK1, FAT3, DES, PLEKHA3, ZNF141, RPL27, MED30, SNED1, CEP95, OR2T8, CCNY, ZNF202, HIVEP2, ST3GAL4, FAM8A1, HPS5, RBM34, FADS2, VCF1, SPATA7, ART1, SPEN, ZFP28, TNC, SNAPC2, SIGLEC12, PLIN4, LMOD2, NFX1, ZNF679, FYB1, PARP14, MUC5B, ASPN, KRTAP4-7, KRTAP9-1, ANKRD30A, BMPER, TMEM132B, RMDN3, LRRC37A2, TASP1, OSGEP, NCOA1, NPIPB11, CDYL2, UNC13D, PRB2, NT5DC1, CASP10, MIER2, MBD1, MUC22, ZNF7, PSG4, PIGM, RTKN, KRT28, TPRX1, TRIM39, IGSF3, KIR2DL1, CRYBG3, TDRD12, JADE3, SDK1, ZNF407, CYP11A1, RTL4, CACNA1A, GPAM, GPRIN1, PCDHA9, ZNF469, GASK1A, KANSL1L, POTEJ, CCDC171, TAS2R16, OR2B3, CNKSR1, CACNA1H, FIGN, KCNG4, HMOX2, KMT2D, TBC1D32, KCNA5, ALOX12, WNK1, ZNF140, AGBL4, ZFPM1, SH3TC1, TSPY1, MAGEC1, MFSD1, SOWAHD, TMEM248, RAD9B, LGR6, ADCYAP1R1, MAMDC4, TEKT5, BAIAP3, ZNF572, KRTAP4-11, PRKRA, HOXA4, KIAA1671, EIF4G1, STEAP1B, VILL, ATOSA, PI4KA, ATAD3A, WDR89, MUC3A, ACOT6, ECPAS, ZSCAN10, PER3, SOX8, PCNX3, GH2, DSG2, FAM219B, GGTLC2, ITGA2, LRP12, CLPSL2, MCC, B3GNT2, FLG, POTEE, SLC4A4, AKNA, ATP13A3, POTEI, ARMC10, OR4M2B, ZFHX4, RBM6, ASCC3, ZNF208, LARP1, CDH23, TRAPPC12, CCDC150, C11orf42, MST1, ANKRD36C, RTL1

Column: Table2.xlsx-Sheet1-Unnamed_46
Caption: Click here for additional data file
Genes (903): HNRNPC, SRGAP3, TMEM247, VWA5B1, OVGP1, AGK, UBR4, MRE11, DNAH11, GH2, SAP130, MYO7A, AGBL4, LONRF2, ZNF681, MRPL17, SGIP1, ZNF211, SLC4A5, HCN2, HSPG2, DACT1, TRPM5, AFF3, OR2T8, TMPRSS9, KIF19, ASPN, PSEN2, POLM, SLC16A9, MAP1B, SRA1, CATSPERT, OR1A1, C6orf132, TTN, ARMC10, ST14, CCDC7, FHIP2B, MMP13, TREH, SHROOM2, ANKRD26, CATSPERG, ATOSA, TMEM248, MAGEE2, EXOSC5, MIER2, ZNF732, FAH, DMGDH, C18orf54, STK11IP, MYBPC3, SEMA4F, GOLGA6A, CACNA1H, PCDHA9, IL17RD, USP16, GCC2, POPDC1, KCNC4, LRRC56, DDIT4L, CD68, SLC8B1, ZSCAN10, RGS20, NLRP7, UTF1, SERPINA9, CCDC171, FGL2, MRPL9, PLCG2, TUBA1A, KIR2DL1, MTCL1, ANKRD36, ADAMTS20, PNRC2, MANEAL, TPCN2, DAPL1, TTLL3, INPP4A, SBSN, BAHD1, TBC1D3B, FHL3, ZFHX3, CHPF, DENND2A, RTKN, DNAI3, DMBT1, CD101, FAM120B, BTN2A2, LCE1F, ZC3H14, PPP1R1A, ARAP3, PTPRO, HELZ2, ARHGEF26, ZNF140, EZH2, NDUFS8, CTBP2, DGCR2, MUC6, PROX2, MRTFA, ENOSF1, VCF1, CSGALNACT1, TBC1D3C, FREM3, LRRC9, CGREF1, PIANP, ZBTB45, FTO, GRWD1, LMOD2, PFKL, DAZAP2, USF3, OBSCN, SLC25A51, CDK5RAP3, VCX2, APLNR, SLC6A16, KIR2DS4, GPR37, CLDN7, TFRC, KRTAP4-8, PCYOX1L, RRP15, PER3, KIR2DL3, POTEG, TICAM1, B3GNT7, CHIT1, VSTM2L, CNOT12, NLRX1, TMPRSS5, GOLGA8O, SPDL1, GOLGA6C, CASP9, FAM20B, BICDL1, LIMCH1, SLC26A7, GPRIN1, RPL27, CIP2A, CBR1, ANKRD18A, CNTNAP2, MCM6, DCHS1, OR5D16, ITGB6, SACS, CDK10, ACOT6, ITPRID2, HSD3B2, OSGIN1, PPEF2, PSG4, ARMC3, MUC1, ZNF572, PRR21, ADCYAP1R1, CCNY, ZNF407, PRAMEF4, TRAPPC3, EP400, MMP1, ART1, SUGP2, PLEC, KRT25, MRC1, LDLR, EXTL3, FADS2, GSTA5, OR10H1, FAM110C, HOXA4, RASGRF1, IFT172, COG3, ZNF596, PCNT, PTPRK, CTBS, HOXA7, MYH7B, F7, PNMA8B, CATSPERB, C1QTNF12, MUC22, POTEM, POTEJ, CYP11A1, PCNX1, HLA-E, TBC1D10B, NFXL1, LGALS9B, MUC3A, HIPK4, PRB2, NBPF10, B3GNT2, DDHD2, PCDHB15, NPY2R, UBP1, ZNF440, MST1R, GASK1A, CCSER2, FLG, SLC52A3, TRAPPC12, ZNF737, SPTBN4, GARIN5B, ALDH2, ASCC3, KRTAP4-11, TRPV2, GABRA5, LAMA2, TG, CSF3R, ANKRD13B, ZFP36L2, NT5DC1, ECE2, IQCN, ICOSLG, KIF24, CCL27, TRAPPC9, PLEKHB2, NSUN2, LRP3, PIK3R4, LTA4H, ITLN2, DOCK9, GPRASP1, RPTN, OLIG2, CASP14, MRC2, USP53, NFX1, COL7A1, GCNT3, AKAP5, TIMCC, MUC16, NTS, MAMDC4, CRYBG3, DEFA4, GGTLC2, PRSS3, VWF, ATP4A, ATP13A3, ZNF7, ZNF233, VILL, ICA1L, SORT1, ABCD4, S1PR3, POLR1E, CACNA1A, ZAR1, L2HGDH, AR, CKM, TNPO2, KISS1R, ACP2, KMT2C, ZNF208, ZNF141, UGGT2, ARID3C, ZNF844, DDX17, KMT2D, KCNJ14, ACOXL, WARS1, CCDC150, PRTG, JADE3, LYZ, ZNF750, ZFAND2B, GNAI1, AKNA, GEMIN5, SSH3, PXN, GOLGA6L2, TPRX1, CD1D, SLC25A5, CAPN12, GRAMD1B, ADORA3, TASP1, PRAMEF1, GALNT18, KTN1, MYH1, PARP14, IFRD2, KRTAP5-5, VPS37D, ADGRE2, EIF4G1, FSIP2, TTBK1, CLDN1, ITIH3, RADIL, SOWAHD, GALNT8, PTBP3, DAO, SDSL, ZNF717, TRAPPC10, HYDIN, ZNF519, GON4L, RSKR, RPL28, C1orf162, ADH1B, ELN, OSM, KCNA4, IMPG2, PLEKHA3, SIGLEC12, TMLHE, SPX, PLCD1, LIG3, ATAD3A, UGGT1, KRTAP5-7, DOK7, WDR89, MINDY3, AGAP4, NME7, ATXN1, TNC, ZNF845, HNF4A, ZNF700, NRXN3, TRPC3, POTEI, POTEE, KRTAP1-3, CIBAR1, RLIM, PCDHB6, GGT1, CWF19L2, PDX1, RMDN2, ZNF679, CKAP5, KRT5, CACNA2D1, GARIN2, NDC1, DES, PRB3, ATXN3, TOMM70, ANKRD36C, AP5S1, SSH1, DENND1C, LRP12, MYO18A, CFHR4, FGFR3, ARSD, NUTM2A, ADHFE1, CORIN, C5orf22, OGDHL, IRF7, MYL3, CYP24A1, CASKIN2, CEACAM6, NPIPB3, TTBK2, C7orf57, ARHGAP31, PAPLN, ADAMTSL1, DUSP10, B4GALNT4, TNS1, RNF111, MUTYH, ATIC, CENPE, LOXHD1, MCOLN2, M6PR, CBFA2T3, ATN1, TTLL10, HMOX2, BPTF, DNPH1, SBNO1, POTED, RDH8, ADCY10, GZMA, ZMYND10, AXDND1, CDC27, HSD17B14, MUC2, POTEC, NRG2, TSPY1, STEAP1B, PCNX3, C4B_2, PLXNB3, KMT5A, UNCX, ECPAS, RBL2, IGFN1, FASN, IVL, MROH7, ANKRD30A, TSC22D4, HEG1, PIDD1, CHL1, FOXN1, PRAMEF6, BYSL, ADORA2B, KIAA0040, CREB3L2, SERPINI2, POGZ, TSEN54, NDUFB8, OR4M2, CNKSR1, WDR87, VPS35L, FIGN, LRRC37A2, MAML3, ARID4A, AXIN2, FBXL17, RTL1, TOB1, RAD9B, KIAA1671, PRSS36, CLIC5, RFPL3, KRTAP4-7, ZNF185, ACADL, RANBP17, C1orf159, PTPN11, ZXDC, SEC31A, UNC45A, ADAM28, HID1, CR1, TENT5A, CALML6, BAIAP2L2, HMCN1, MFSD1, FAM168B, KRT26, PAH, FYB1, KRT28, LIMA1, GRIK1, TEKT4, SPRED3, PLCZ1, MUC4, LOX, HIVEP2, POU4F2, BTNL8, MED30, TMEM255B, FLII, KIAA0753, KRTAP9-1, PCSK2, ZNF91, ERVV-1, DNAH3, ITGA2, PRL, RAPH1, PABPC3, MADCAM1, RIOX2, KIF1A, OR2B3, BRIP1, PRKRA, GAS2L3, MST1, ECD, ZC3H3, IQCK, MYPOP, TC2N, TRIM66, ADAMTS13, SPATA31A7, OR6Y1, CPLANE2, KDM6B, SLC7A9, HERC2, CFAP141, CNOT1, HSPA1L, RAD23B, INTS12, MASP2, PCDHA8, PLIN4, PI4KA, HPS5, SYT8, OMD, ATG4D, ANKRD46, SPHK1, PIGV, LSS, GOLGA6L4, SLC18B1, DNAH17, NOM1, COG5, SAXO4, PHF14, TAS2R16, EHBP1, ACOT12, RTL4, FOXJ2, VCX, FCRL3, NKG7, NPFFR2, ZAN, TMPRSS6, SLC38A10, ARID3B, SPATA7, MYH9, RAB36, OTOP1, TM9SF2, NR2C2AP, SNAPC2, ANKDD1B, SLC4A11, DACH1, FAM8A1, CALCB, CDHR2, RNF114, FAM219B, IQGAP1, TEKT5, CETN1, ZEB2, MUC3B, PRB4, ETV5, DHRS7B, XIRP1, SMPD3, ADNP, CSMD2, FUCA2, LEF1, ZNF404, VWDE, BNC1, CHMP6, BAIAP3, TRAF4, RAB37, SFR1, OSGEP, ITPRIPL2, FRG1, OTOG, NFAM1, ZFP28, CEACAM8, KCNA5, TYW1B, KANSL1L, NRXN2, SIRPB1, CABIN1, SI, ITGAD, LRRC14B, HOXC10, HLA-DQA2, DHRS2, PRF1, MYBPH, CDKAL1, PHKB, GPR161, KATNIP, ZNF251, NBPF11, PCSK5, TCHP, RFX2, KRT8, PLD5, RYR1, NCOA1, GABRG1, SLC35E2B, ZNF117, CTDSP2, HRNR, MAP2K3, OR8U8, SEPTIN4, WDPCP, KIR3DL2, GPNMB, DNAH9, FADS6, SNED1, GOLGA3, C19orf33, C11orf42, DSG2, UBR7, BOC, C10orf120, SPTBN5, BDP1, RUSC2, RBM34, COL26A1, USH2A, TLL2, MAFA, SPEN, PABPC1, SOX8, ITGB4, PDGFRA, SLC46A3, SETD1B, ALMS1, RRBP1, RP1L1, RPL14, NBPF1, PHOSPHO2, RBM6, AGBL5, TBC1D1, AKAP9, MEIS3, KCNN3, MSH2, RUFY2, CEP95, KCNC1, UPRT, FAT3, RNF40, GOLGA4, TDRD12, ZFHX4, IGSF3, INPP5B, TM6SF2, ZNF285, ANKRD30B, LRRK1, EIF4B, KCNG4, HTT, MCF2L, MAPK4, RAD50, OLFM3, KLHL5, BMPER, ANGPTL2, FNDC11, SEC23B, DHRS4L2, SPTA1, SLC36A3, ACD, FOXD4L1, SH3TC1, H1-3, VAV1, TULP2, CCP110, TFEC, RAD54L2, CASTOR1, PALB2, ZNF638, RORC, OR6N2, SLC4A4, PTPN7, MTCH2, WNK1, AHNAK2, RGMB, RESP18, GALNT5, APOBEC3D, DNAH12, SALL3, SCN11A, OR10J5, IL27, ZYG11A, ROS1, HLA-DRB1, KRTAP5-8, CASP10, TEX13B, MUC5B, LARP4, A3GALT2, ANKRD10, TRIM39, UNC13D, LARP1, IL17RA, ZNF469, KIR3DL3, RMDN3, SERPIND1, MRAP, TOMM20L, STRN3, DIS3L, RGS12, RAD51AP2, GABRD, SCARB2, STING1, PPP1R36, MCC, RFPL2, ACADSB, ITIH5, TBC1D3, RGPD3, NACAD, CDYL2, CDH23, ST3GAL4, KIR3DL1, VCX3A, ZFPM1, MBD1, FTCD, MAGEC1, HLA-DRB5, TMEM132B, NPIPB7, ABCB4, ADA, ARHGAP44, ZNG1A, FOXI1, PRB1, EPHA8, TBC1D32, ZNF202, TSLIG3C, CFAP251, ATG13, KLK11, MAPK3, TRIP10, FCGBP, SDK1, AFP, NPC1L1, CCDC116, PAX4, TET1, USP6, MICAL2, WASHC4, DNAAF3, CGN, GTSE1, GAA, SLC20A2, CNTN2, STXBP2, RARS1, MYOM1, ZBTB49, CX3CL1, PIGS, TRPV5, N4BP3, PDCD1LG2, ZMYM2, DCDC1, GXYLT1, ANTXR2, PCDHGA7, RNF19B, SCUBE2, LGR6, KRTAP9-7, GPR37L1, POM121, ALOX12, GPAM, ASXL1, ACVR1C, CLPSL2, CCBE1, KRTAP5-4, CCDC70, PTK6, UNC13A, PSMB10, CSPP1, RAD51B, PIGM, VCF2
